Paper: PMC10235076
Gene lists read by software from the paper's tables and supplementary files (Rummagene). Names were converted to human gene symbols, whatever the organism studied; row order is not kept.

Column: 41467_2023_38499_MOESM6_ESM.xlsx-hTL_human-Gene_name; 41467_2023_38499_MOESM6_ESM.xlsx-hTL_human-all_genes
Caption: Process pathways and the five categories that we defined are shown in Supplementary Data **3**  Supplementary Data 3
Genes (7): ADORA2B, B3GALT5, DPM2, KRTCAP2, NGB, OSBPL8, PXDN

Column: 41467_2023_38499_MOESM8_ESM.xlsx-Sup_Fig1b-Unnamed_5
Genes (5): C2, C3, C4A, C5, C6
